Source: Rummagene, which extracts columns of genes from supplementary tables. Genes are given as human symbols even where the study used another organism, and not in the table's order.

Genes (17): AHCTF1 BRI3BP CTNNBL1 DDB2 DDX1 DNAJC9 FAM3C GBF1 H1-10 ING5 NCSTN PIEZO1 PSMF1 RTF1 SLC39A7 TM9SF4 TTN
Column: 41419_2025_8327_MOESM1_ESM.pdf-165-GATAD2B

Genes (15): AP3S1 CNOT9 DHX38 GCN1 HSPH1 LARP4B LPGAT1 MYO18A NDRG1 NUP205 PHF3 PIGK SEPTIN8 TBC1D5 UBXN4
Column: 41419_2025_8327_MOESM1_ESM.pdf-166-MRPS27

Genes (16): AKAP1 ALG3 ANP32B ARPC1A DLG3 DPF2 EVPL GTF2H4 HDAC2 NECTIN2 P3H4 SORL1 STAM SYMPK TAF15 TFG
Column: 41419_2025_8327_MOESM1_ESM.pdf-167-MRPS31

Genes (15): CDS1 CELF1 COPS5 CORO2A DDX17 GLG1 GPKOW KLK6 NEO1 OSTF1 RAD50 SMARCC1 SMARCD2 UFD1 UPF1
Column: 41419_2025_8327_MOESM1_ESM.pdf-168-GGH

Genes (15): ARHGEF2 CUL5 EMG1 EXT2 KHSRP LPP MYDGF PEX13 PTP4A1 SCAMP4 SMARCE1 STMN2 TNPO1 USP7 YIPF5
Column: 41419_2025_8327_MOESM1_ESM.pdf-169-RAB8B

Genes (15): CCDC47 ERGIC1 FAM162A FASTKD4 GFM2 GTPBP3 IGSF8 MRPL24 NCLN OSBP2 PMEPA1 RPL36AL TMBIM1 UTP4 WBP2
Column: 41419_2025_8327_MOESM1_ESM.pdf-170-PIGT

Genes (14): COA7 EXOSC8 FERMT2 FKBP10 FUBP1 ISOC2 LRRC59 MAGOHB PBXIP1 PINX1 PPWD1 TMEM230 TOMM6 VTI1A
Column: 41419_2025_8327_MOESM1_ESM.pdf-171-SYAP1

Genes (13): ACSF2 AP2M1 CCDC124 DCPS EFHD2 FAF2 FLYWCH2 FOXRED1 ISOC1 NSUN4 PYCR2 TIMCC TLCD1
Column: 41419_2025_8327_MOESM1_ESM.pdf-172-TAMM41

Genes (14): COQ8B DNAJC19 ERLEC1 GNPNAT1 MALSU1 MRPL38 MRRF MSI2 NMD3 RBMXL1 RMDN1 SEH1L SNRNP40 YIPF6
Column: 41419_2025_8327_MOESM1_ESM.pdf-173-KCTD12

Genes (14): CCDC51 DAZAP1 DNAJA3 MMAB MRPL53 OTUB1 PGAP3 PTCD3 RRP36 S100A16 SGF29 SMIM12 THOC1 TMA16
Column: 41419_2025_8327_MOESM1_ESM.pdf-174-MRPS24

Genes (15): AURKB CERS2 CHMP6 DCUN1D1 DDX27 HMCES IMP4 MED8 MRPL48 PERP PGM2 RNF185 RUSF1 SMARCD1 VMP1
Column: 41419_2025_8327_MOESM1_ESM.pdf-175-TRMT61A

Genes (14): ATP5MK DDRGK1 DHTKD1 DOCK6 ERO1A FUBP3 INTS4 PDLIM5 PGAM5 RBM17 RCC1L SUCLG2 TMEM41A TONSL
Column: 41419_2025_8327_MOESM1_ESM.pdf-176-MASTL

Genes (14): BTF3L4 CHAMP1 CLPTM1L CNDP2 COG3 DNAJC1 EXOC2 ITCH SLC35E1 THOC3 TMEM87B TMX3 TXNDC15 ZFP91
Column: 41419_2025_8327_MOESM1_ESM.pdf-177-PAWR

Genes (17): COG8 DCBLD2 DOCK7 EP400 FMNL2 IPO9 MBOAT7 MIA2 MIMS1 PNMA5 PRRC1 QKI RBM14 RPRD1A SNX27 YTHDC1 ZFR
Column: 41419_2025_8327_MOESM1_ESM.pdf-178-EHMT2

Genes (15): ERGIC2 FYTTD1 GFM1 MCCC1 MED15 NUDCD1 PANX1 PHF12 PPP1R10 PURB SLC38A2 SMG1 TRNT1 UIMC1 VPS35
Column: 41419_2025_8327_MOESM1_ESM.pdf-179-PUS7

Genes (16): CLCC1 CYP2S1 INTS14 IWS1 MMS19 MYADM OSBPL9 PIGS RBM15 RSF1 SIN3A SMC6 SRPK1 STRBP TMEM209 WRNIP1
Column: 41419_2025_8327_MOESM1_ESM.pdf-180-ERBIN

Genes (17): CDC5L CNN2 LGMN MYCBP NEU1 NIBAN2 PARK7 PFDN5 PSMB7 PSMD1 RMDN3 RNF2 SDF2 SEC62 TBCB VAT1 YME1L1
Column: 41419_2025_8327_MOESM1_ESM.pdf-181-UHRF1

Genes (15): CHP1 COL12A1 COPS8 DNAJC7 EIF3C HSD17B10 KIF2C NUP88 PHB2 PKMYT1 POP1 S100A13 SCAF11 SDHC TTC1
Column: 41419_2025_8327_MOESM1_ESM.pdf-182-MPHOSPH_6

Genes (14): ACO2 AGPAT1 CCT7 CIB1 CPNE1 MIPEP NAP1L4 NAPG PRMT1 RNF5 SLC29A1 TM9SF2 TSG101 TXN2
Column: 41419_2025_8327_MOESM1_ESM.pdf-183-SIGMAR1

Genes (15): AKAP9 ARPC5L CMSS1 DDX50 ECSIT ELAC2 GRWD1 NCAPG NIPSNAP1 SEMA3C SH3GL1 TRIR VKORC1 VRK1 WDR77
Column: 41419_2025_8327_MOESM1_ESM.pdf-184-PKP2

Genes (15): ADPGK APOL2 BCL7B CHLSN CORO1B FERMT1 MGME1 MIEN1 MRPL45 MYBBP1A PYM1 SDF4 TUBA1C TXNDC17 VPS25
Column: 41419_2025_8327_MOESM1_ESM.pdf-185-MRPL57

Genes (15): ALG1 CNPY3 COPS4 ERP44 ESYT1 GINS3 GINS4 NDFIP1 NOL10 PRXL2A TACO1 TIMM29 UTP23 WAC YIPF4
Column: 41419_2025_8327_MOESM1_ESM.pdf-186-LLPH

Genes (14): ANP32E C1orf35 DCUN1D5 LRRC1 MCMBP NDC1 NDUFAF3 PI4K2A RAMAC RBM42 SPINDOC TMEM43 TMEM70 TUBB6
Column: 41419_2025_8327_MOESM1_ESM.pdf-187-DIDO1

Genes (15): APOO DDX23 DERL1 GNL3 HTATIP2 NOC4L NUP58 PDCD10 TMED9 TMEM109 TRAF4 TUBB2B UTP14A VAMP8 WDR18
Column: 41419_2025_8327_MOESM1_ESM.pdf-188-HNRNPUL_1

Genes (13): ACAT2 CHID1 ELOVL1 HIGD2A KIFC1 LSM14B NUP85 RBM4 SF3B5 SFXN3 TAPBPL TARS2 TIMM21
Column: 41419_2025_8327_MOESM1_ESM.pdf-189-TMUB1

Genes (16): AP1M1 BCL2L13 EIF2A FANCD2 FUT8 HDHD5 MAK16 NAA15 NUSAP1 POLDIP3 RTF2 SEC11C SLC12A9 SLC26A6 SRRT TMEM59
Column: 41419_2025_8327_MOESM1_ESM.pdf-190-HINT2

Genes (13): GTPBP4 MRPL1 MRPL13 MRPL37 MRPL4 MRPL9 MRPS26 NIFK NLN OSBPL8 RAB34 UACA YTHDF1
Column: 41419_2025_8327_MOESM1_ESM.pdf-191-MRPL20

Genes (15): API5 C19orf33 CRNKL1 DPY30 FTO LNPK SELENOI TBL1XR1 TINAGL1 TTYH3 ULBP2 WDR12 WDR33 YIPF3 ZDHHC5
Column: 41419_2025_8327_MOESM1_ESM.pdf-192-WDR11

Genes (14): CCDC90B CLPB DDX24 ILKAP KLC2 LSG1 MFF MKRN2 NAA50 NAT10 POLR1E REXO4 SKIC8 SLIRP
Column: 41419_2025_8327_MOESM1_ESM.pdf-193-DERL2

Genes (15): BRD8 DDX47 DNTTIP1 INTS2 IRF2BPL LMAN2L MAGT1 NT5C3A QRSL1 RAB1B RACGAP1 SAP130 SIL1 TOLLIP TSPYL1
Column: 41419_2025_8327_MOESM1_ESM.pdf-194-XRN2

Genes (12): ADNP ASCC2 DHX36 EHD4 ISCU MED28 NUCKS1 SLC25A32 SLC38A1 TMX4 TRIOBP VPS16
Column: 41419_2025_8327_MOESM1_ESM.pdf-195-UNC93B1

Genes (15): ACBD3 BOLA2 CHMP4B DNAJC5 GHITM MRPL46 NELFA PARL PIGU PNN POFUT1 SPNS1 TMX1 TP63 UNC45A
Column: 41419_2025_8327_MOESM1_ESM.pdf-196-PPA2

Genes (16): ALG2 CCDC134 CCDC86 CDCP1 DHX33 EHD1 EPB41L1 ESF1 HEATR1 NOL6 OPA3 POMK REEP4 SENP3 SLITRK6 TFB2M
Column: 41419_2025_8327_MOESM1_ESM.pdf-197-GOLPH3

Genes (16): ACAD9 ANTXR1 ATP13A3 DCTPP1 LDAH NOL11 NT5DC2 PHAX PTGES2 RANBP3 RPAP3 RPF2 SCAF1 SMYD3 WDR26 WDR55
Column: 41419_2025_8327_MOESM1_ESM.pdf-198-EPS8L2

Genes (15): CNOT10 COG4 ECT2 EHMT1 ELP3 GORASP2 ISG20L2 JPT2 L2HGDH MED20 MRPL44 NHEJ1 SFXN1 SLC25A22 TMT1A
Column: 41419_2025_8327_MOESM1_ESM.pdf-199-DDX31

Genes (15): CACYBP CYP4F11 GNB4 GRPEL1 MEAF6 MYG1 NMNAT1 NTN4 PLEKHA5 RDH14 SCPEP1 SLC52A2 TMEM165 UGT1A10 XPO5
Column: 41419_2025_8327_MOESM1_ESM.pdf-200-POLR1B

Genes (15): APMAP CBX8 CWC22 GLOD4 GOPC MCCC2 MRM3 MRPL47 NCOA5 PREB S100A14 SDF2L1 TANC2 TM9SF3 XAB2
Column: 41419_2025_8327_MOESM1_ESM.pdf-201-EML4

Genes (13): ACP6 DMAP1 DYNLRB1 EMC7 ENY2 EXOSC4 HMG20A MRPS30 NOP10 RAB18 SARS2 SSU72 VTA1
Column: 41419_2025_8327_MOESM1_ESM.pdf-202-TXNRD2

Genes (15): BRD7 HINT3 INCENP LUC7L MANBAL MED4 MRPL40 NIT2 PFDN4 PPAN RPRD1B RTN4 SEMA4B TIMMDC1 XPNPEP3
Column: 41419_2025_8327_MOESM1_ESM.pdf-203-IL1RAP

Genes (16): ANLN CHRAC1 DDX21 DIABLO EIF2B3 EXOSC3 ITM2C KIF13B MBNL1 NANS PDLIM7 POLE3 POLE4 PXMP2 SAR1A UTP3
Column: 41419_2025_8327_MOESM1_ESM.pdf-204-EXOSC5

Genes (14): BAZ1A C1GALT1 CDC42SE1 CMC2 HEBP1 INIP MRPL17 PCDHB16 PLSCR3 PNO1 SERINC1 STRN4 TOMM22 VPS45
Column: 41419_2025_8327_MOESM1_ESM.pdf-205-AAAS

Genes (14): ABHD10 AGPAT5 ECHDC1 FARSB IARS2 LIN7C LMBRD1 LYRM2 MDN1 OLA1 PDS5B RBM12 SACM1L SMC4
Column: 41419_2025_8327_MOESM1_ESM.pdf-206-RAD18

Genes (16): CDC50A CYRIB DCAF13 DDX19A DNAJC11 EXD2 EXOC1 FANCI IMP3 INTS7 INTS9 MRGBP NDFIP2 PARVA SEPTIN11 UFSP2
Column: 41419_2025_8327_MOESM1_ESM.pdf-207-SPATS2L

Genes (16): ANO10 ARGLU1 ARL8B DDX18 DMAC2 DNAJC17 INTS10 INTS13 MRPS18A MTPAP NLE1 PNPO RBM22 RBM28 SDAD1 WDR70
Column: 41419_2025_8327_MOESM1_ESM.pdf-208-ATAD3A

Genes (14): CLN6 FKBP14 GID8 MRPL16 MRPL22 NDUFB11 NHP2 NLRP2 OCIAD1 OXSM PAK1IP1 SDHAF2 SLTM TMEM160
Column: 41419_2025_8327_MOESM1_ESM.pdf-209-TMEM248

Genes (14): BPNT2 CHCHD3 CMTM6 DNAJB12 DPP3 GAR1 HYPK KCTD5 LYAR NSMCE4A PPP4R2 SMPD4 TEX10 THUMPD1
Column: 41419_2025_8327_MOESM1_ESM.pdf-210-MARCHF5

Genes (15): AATF BCLAF1 BET1L CDK12 COA4 DDX56 ERAP1 FASTKD2 FKBP11 MRPL39 TECR TERF2IP TMOD3 UGGT1 UTP6
Column: 41419_2025_8327_MOESM1_ESM.pdf-211-CLDND1

Genes (16): CALML5 CNOT2 COMMD9 CRIM1 EHD2 FAM120A GDE1 HSPBP1 IGF2BP1 MAT2B MTCH1 MYOF NOP53 OGFR PALS2 SPG21
Column: 41419_2025_8327_MOESM1_ESM.pdf-212-CISD1

Genes (13): EMC3 HACD3 MED11 MRPL15 MRPL27 NDUFA13 NDUFAF4 PDP1 RAI14 THYN1 TMEM14C TMEM9 VAPA
Column: 41419_2025_8327_MOESM1_ESM.pdf-213-CWC15

Genes (15): ABRACL BCCIP CGN CPSF2 DIP2B HEATR5B LARS1 NHSL3 PHRF1 PTGFRN RBM27 RCC2 RRBP1 SEPTIN10 STK26
Column: 41419_2025_8327_MOESM1_ESM.pdf-214-TOMM7

Genes (13): ASH2L ATXN10 COPG2 DHCR7 DPM3 EIF3K GNG12 MBD2 ORC3 SAE1 STX18 TFIP11 VPS29
Column: 41419_2025_8327_MOESM1_ESM.pdf-215-SUCLA2

Genes (16): ADD3 COPS7A CTSZ DNAJB11 LRWD1 MORF4L1 MTFP1 NXF1 SEL1L SLC25A10 STK39 TJP2 UBA2 UQCR10 VTI1B ZMYM2
Column: 41419_2025_8327_MOESM1_ESM.pdf-216-GRHPR

Genes (13): ABCF2 BCAP29 CEMIP2 CHORDC1 LAMTOR3 LIMA1 PCYOX1 SEC63 SEPTIN9 SRP68 SUN2 TES WARS2
Column: 41419_2025_8327_MOESM1_ESM.pdf-217-C19orf25

Genes (15): AK3 ATP5IF1 ATP6V1H BAZ1B BAZ2A EIF2B4 ENOPH1 NDUFA12 NRBP1 PFDN2 PUF60 RABAC1 SAP30BP TRMT112 XPO7
Column: 41419_2025_8327_MOESM1_ESM.pdf-218-BAIAP2L1

Genes (15): ANAPC4 ANAPC7 ANXA10 CCNL1 CNOT7 DBNL DDX41 HACL1 LNPEP LSM7 MBD1 PLXNA1 SLC25A13 STOML2 TRMT6
Column: 41419_2025_8327_MOESM1_ESM.pdf-219-SCOC

Genes (15): ACIN1 CPSF3 CROT ERG28 GPATCH8 GTF3C4 JPT1 MAN1B1 MRTO4 NUDT5 PACSIN3 PTBP2 RALY RCOR1 TASOR
Column: 41419_2025_8327_MOESM1_ESM.pdf-220-DBR1

Genes (14): ACSL5 AGO2 CCPG1 CDV3 CNOT11 DNPEP MCTS1 NUP50 PSME2 RAB21 RAB22A RAB23 SLC39A10 ZNF346
Column: 41419_2025_8327_MOESM1_ESM.pdf-221-AMFR

Genes (16): ABT1 AKAP8L CORO1C HECTD1 ISY1 KMT2B MAFF NENF NFU1 NOL7 PRPF19 SNX12 TMCO1 TPX2 UBQLN1 ZMYND8
Column: 41419_2025_8327_MOESM1_ESM.pdf-222-MED23

Genes (15): COPS3 DIMT1 G3BP2 MAGED2 MINPP1 NSFL1C PACSIN2 PPIE PROCR PSMD13 SNX6 SSR3 STUB1 STX8 WDR3
Column: 41419_2025_8327_MOESM1_ESM.pdf-223-PCDHGC3

Genes (13): BAIAP2 MACF1 MAPRE3 NIP7 PA2G4 RTRAF RUVBL2 SLC12A4 SLC7A11 SMC3 SRRM2 ZC3H4 ZNF148
Column: 41419_2025_8327_MOESM1_ESM.pdf-224-COG5

Genes (15): BCS1L CFL2 CNPY2 DRG1 EIF3L ERGIC3 FARSA ITM2B NCKAP1 NUDC PALM2AKAP2 POFUT2 RUVBL1 SLC5A6 VDAC3
Column: 41419_2025_8327_MOESM1_ESM.pdf-225-HIGD1A

Genes (14): AP3M1 CARHSP1 COA3 DDX52 DIS3 GSTK1 KDM2A LAMTOR2 LEMD3 MRPS17 MRPS28 MRPS7 POLDIP2 RCL1
Column: 41419_2025_8327_MOESM1_ESM.pdf-226-FNDC3A

Genes (15): AAR2 ACOT9 COQ6 FCF1 LSM2 MED16 MTO1 NDUFAF1 NOP58 NOSIP SH3GLB1 SUGT1 TMX2 WBP11 YARS2
Column: 41419_2025_8327_MOESM1_ESM.pdf-227-THRAP3

Genes (15): DHRS7 EXOSC1 LUC7L2 MOB4 MRPL11 MRPS2 RBMX2 REXO2 RRP7A SBDS SF3B6 TMED5 TMED7 UBE2J1 UTP11
Column: 41419_2025_8327_MOESM1_ESM.pdf-228-CAB39

Genes (14): CHMP3 FIS1 GOLT1B MRPS16 MRPS18C MRPS23 NOP16 PAM16 PPIL1 PTRH2 RAP2C RTCB STRAP TPRKB
Column: 41419_2025_8327_MOESM1_ESM.pdf-229-RRP15

Genes (16): AFG3L2 ARIH1 CHTOP CRYBG1 DAAM1 HYOU1 LAS1L LSM4 NOC2L PKP3 RBM19 RPL36 TBL2 TLN1 TRRAP USP15
Column: 41419_2025_8327_MOESM1_ESM.pdf-230-TMED3

Genes (13): CTDP1 PAXBP1 PCDHGB1 PPME1 PRRC2C RBM7 SAMM50 SUPT16H TIMM10B TIMM8B TIMM9 UTP18 YTHDF2
Column: 41419_2025_8327_MOESM1_ESM.pdf-231-RNF114

Genes (15): CD2AP F11R GTF3C3 GTF3C5 IER3IP1 MPC1 NCOR2 PSAT1 PUS1 RBM8A SRPRB ST14 TIMM13 TNPO3 TSSC4
Column: 41419_2025_8327_MOESM1_ESM.pdf-232-UCHL5

Genes (15): ADGRG1 ALG5 ARFGEF1 ARFGEF2 AUP1 CFAP20 CLIC4 COPG1 FKBP7 MRPS18B MTCH2 NFS1 SAR1B SPCS1 SPIN1
Column: 41419_2025_8327_MOESM1_ESM.pdf-233-NPTN

Genes (14): BZW2 CEPT1 CHCHD2 DYNC1LI1 EPN1 IGF2BP2 MRPL42 NDUFB9 OAS3 SLC30A1 SLC4A7 STK24 TEX264 USP3
Column: 41419_2025_8327_MOESM1_ESM.pdf-234-MAD1L1

Genes (7): AP1M2 DDX49 FAM169A MAU2 MORC2 SEC23IP WASF2
Column: 41419_2025_8327_MOESM1_ESM.pdf-235-COX11

Genes (20): CASP4 CCNDBP1 FN1 GPNMB HEATR5B IFIT3 KLC2 KMT2B LYPLA2 MGAT5 PKN3 POLE4 PXN SLC27A1 SLC61A1 SMG1 SMYD3 TANC2 TBC1D5 TMEM63A
Column: 41419_2025_8327_MOESM1_ESM.pdf-236-Gene_name

Genes (6): ACTB ALB ALDOA ALYREF ANXA1 AZGP1
Column: 41419_2025_8327_MOESM1_ESM.pdf-237-Gene_names

Genes (7): CAPRIN1 CASP14 CDK9 CHTOP CLIC1 CTTN DCD
Column: 41419_2025_8327_MOESM1_ESM.pdf-238-BCAP31

Genes (7): DDX17 DDX3X EEF1A2 EEF1D EEF2 ETFB EWSR1
Column: 41419_2025_8327_MOESM1_ESM.pdf-239-DDX1

Genes (7): FBL FUBP1 FUS GAPDH H1-3 H1-5 HMGB1
Column: 41419_2025_8327_MOESM1_ESM.pdf-240-EZR

Genes (6): HNRNPA1 HNRNPA3 HNRNPAB HNRNPD HNRNPDL HNRNPH3
Column: 41419_2025_8327_MOESM1_ESM.pdf-241-HNRNPA0

Genes (5): HNRNPM HNRNPR HNRNPU HSP90AA1 HSP90AB1
Column: 41419_2025_8327_MOESM1_ESM.pdf-242-Unnamed_0

Genes (7): HSPA1B HSPA5 HSPA8 HSPA9 HSPB1 IDH1 IFIT2
Column: 41419_2025_8327_MOESM1_ESM.pdf-243-HSP90B1

Genes (6): JUP KHSRP KRT1 KRT10 KRT14 KRT16
Column: 41419_2025_8327_MOESM1_ESM.pdf-244-IFIT3

Genes (7): KRT18 KRT19 KRT2 KRT5 KRT6A KRT6B KRT7
Column: 41419_2025_8327_MOESM1_ESM.pdf-245-KRT17

Genes (6): KRT8 KRT80 KRT9 LASP1 LDHA LDHB
Column: 41419_2025_8327_MOESM1_ESM.pdf-246-KRT77

Genes (6): LUC7L2 MDH2 MISP NUCLEOLIN PABPC1 PCBP1
Column: 41419_2025_8327_MOESM1_ESM.pdf-247-LMNA

Genes (7): PGAM1 PHB1 PHB2 PKM PLIN4 PNN PRDX2
Column: 41419_2025_8327_MOESM1_ESM.pdf-248-PDCD6IP

Genes (7): PTHLH RANBP1 RBM14 RBMX RPL10A RPL13 RPL13A
Column: 41419_2025_8327_MOESM1_ESM.pdf-249-PSMA1

Genes (7): RPL15 RPL17 RPL19 RPL24 RPL5 RPL7 RPL7A
Column: 41419_2025_8327_MOESM1_ESM.pdf-250-RPL14

Genes (7): RPLP0 RPS19 RPS2 RPS3 RPS3A RPS4X RPS6
Column: 41419_2025_8327_MOESM1_ESM.pdf-251-RPL8

Genes (7): RPSA RTCB RTF2 RTRAF SARNP SERBP1 SF1
Column: 41419_2025_8327_MOESM1_ESM.pdf-252-RPS8

Genes (7): SFPQ SPOP SYNCRIP TAF15 TALDO1 TKT TOP1
Column: 41419_2025_8327_MOESM1_ESM.pdf-253-SFN

Genes (7): TPI1 TPM3 TRIM21 TSFM VDAC1 XRCC6 YWHAE
Column: 41419_2025_8327_MOESM1_ESM.pdf-254-TPD52L2

Genes (13): ACTB ALB ANXA1 CTTN EZR HMGB1 HNRNPU HSP90AA1 HSP90B1 HSPA5 HSPA8 HSPB1 JUP
Column: 41419_2025_8327_MOESM1_ESM.pdf-256-Gene_names

Genes (25): HSP90AB1 KRT14 KRT16 KRT17 KRT19 KRT2 KRT5 KRT6A KRT6B KRT7 KRT8 KRT9 LASP1 LMNA MDH2 MISP PABPC1 PDCD6IP RPL7A RPSA RTCB YWHAE YWHAG YWHAQ YWHAZ
Column: 41419_2025_8327_MOESM1_ESM.pdf-257-KRT1

Genes (24): APOL1 BCAR1 CDH1 CDH2 CEACAM1 CTNNB1 EPCAM ICAM2 ITGA4 ITGAL ITGAV ITGB3 L1CAM MAPK1 NPHS2 NPRL2 PECAM1 PLCE1 SCN1A SELL SELP TLN1 VCL VTN
Column: 41419_2025_8327_MOESM1_ESM.pdf-259-NCAM1

Genes (24): AKT1 ALCAM CADM1 CD44 CEACAM6 CRB2 DSG1 FERMT2 FN1 ICAM3 ILK ITGA5 ITGAM KRT16 LAMB2 LMX1B MCAM MYO1E PTEN RHOA SCN2A TNF VWF WT1
Column: 41419_2025_8327_MOESM1_ESM.pdf-260-COL4A4

Genes (24): ADGRG1 ANLN CEACAM5 CHL1 EGFR EZR FERMT1 FYN ITGA2 ITGA3 ITGB4 KIRREL2 KRT6C MADCAM1 MYH9 NRCAM PARVA RAC1 RELN SCN3A SMARCAL1 TWIST2 VASP VEGFA
Column: 41419_2025_8327_MOESM1_ESM.pdf-261-ZYX

Genes (24): ADGRE5 ADGRV1 ARHGAP26 AXDND1 BCAM COL4A3 COL4A5 CRK DSCAM GIT1 GRB2 IL6 ITGA6 ITGAX JUP KCNQ2 LAMA5 LIMS1 MAPK3 NECTIN1 PAK1 PIK3CA PVR TGFB1
Column: 41419_2025_8327_MOESM1_ESM.pdf-262-CTNNA1

Genes (24): ARHGEF7 CADM3 CDC42 CEACAM3 CTNND1 CTTN ESAM IL1B ITGA2B ITGB5 ITGB7 KIRREL1 KIRREL3 NCAM2 NECTIN2 NEDD9 NUP93 PCDH19 PIK3CG PLAUR ROCK1 SHC1 SLC12A5 THBS1
Column: 41419_2025_8327_MOESM1_ESM.pdf-263-TGFB1I1

Genes (24): ACTN1 ADGRE2 CADM2 CAV1 CD36 CDH5 CDKL5 CEACAM4 CNTN2 CXADR FBLIM1 HEPACAM ITGA1 LPXN MSN NECTIN3 NECTIN4 PIK3R1 PIP5K1C PTPRA ROCK2 SELPLG SLC25A22 VIM
Column: 41419_2025_8327_MOESM1_ESM.pdf-264-FLNA

Genes (23): ADGRB1 ADGRD1 ADGRL1 APBB1IP CD151 CDON CEACAM7 CXCL8 DSP F11R FAT1 ITGB1BP1 MAPK8 NCK1 PARVB PLCB1 PRKCA RAC2 RHOD SCARB2 SDK1 SPAM1 SPP1
Column: 41419_2025_8327_MOESM1_ESM.pdf-265-IFNG

Genes (23): ABCC8 ADGRF5 ADGRG5 AKT3 CADM4 CCL2 DSPP EMP2 EPHA2 EYA1 LAMA3 LGI1 MECP2 MMP2 PEAK1 PIGA PLCG1 PTPN11 RAP1A RDX SPTAN1 SRPX2 TLN2
Column: 41419_2025_8327_MOESM1_ESM.pdf-266-ITGB6

Genes (24): ADGRA1 ADGRB2 ADGRG6 ADGRL2 AMIGO1 AOC3 CD209 CEACAM19 COQ8B EGF ERBB2 GABRG2 GIT2 GRB7 KDR MMP9 MPZ MUC1 PAK4 PDPK1 SCN1B SDCCAG8 TNC TNS1
Column: 41419_2025_8327_MOESM1_ESM.pdf-267-ITGAD

Genes (22): ABL1 ADGRA2 ADGRB3 ADGRF1 ADGRG3 ADGRG4 ARHGAP35 BOC CFH COL4A1 CSF3 CXCL12 DAG1 ENG ITGA7 LAMC2 LPP MAP2K1 NFASC PTPN12 SYNPO2 TOR1A
Column: 41419_2025_8327_MOESM1_ESM.pdf-268-CDH3

Genes (24): ACTB ADGRL4 BRAF CD58 CD9 FLNC GP6 IGF1R JUN MAPK10 MAPK14 PLAU PLEC PLEK PODXL POSTN PTPRO RASSF5 SLC2A1 SNAP25 TEK THSD1 TLR4 TRIP6
Column: 41419_2025_8327_MOESM1_ESM.pdf-269-CD4

Genes (23): ACTG1 ATP1A3 BCL2 CCND1 CDH11 CDKN3 CRKL DSG2 HRAS IBSP IGF1 ITGA8 ITGA9 MET MMP14 PARVG PDGFB PDGFRB PPFIA1 RRAS SERPINE1 TJP1 TP53
Column: 41419_2025_8327_MOESM1_ESM.pdf-270-WAS

Genes (23): ADAM10 CCN2 CD47 CIB1 CPA6 CRP CSK GFAP HSPG2 KRAS NF2 NID1 PRRT2 RASGRP2 RET SDC4 SDCBP SYK TGFBI THY1 TNS2 TNS4 ZFYVE21
Column: 41419_2025_8327_MOESM1_ESM.pdf-271-ALB

Genes (24): ADAMTSL1 ANTXR1 CAPN2 CASK CCN1 CD2 CD80 CDKN1B GABRA1 GJA1 GP1BA GRIN1 GSK3B HCK HGF IL17A INS ITGA11 PKD1 RAF1 SLC35A2 SORBS1 SORBS3 ZEB1
Column: 41419_2025_8327_MOESM1_ESM.pdf-272-HSP90AA1

Genes (24): ACE ACP1 ANTXR2 APC ARHGAP24 BSG CDH13 CDKN1A CHRNA4 CSF1 CXCR4 DLC1 DST ENAH FAM107A IL10 IQGAP1 LCK LGALS3 LYN MME PPFIBP1 SIRPA STXBP1
Column: 41419_2025_8327_MOESM1_ESM.pdf-273-FLT1

Genes (24): ACTA1 AFDN CACNA1A CALR CASP3 CCR6 CLDN1 CSF1R CX3CL1 CXCR2 DSG3 GNB1 IL2 ITGB8 JAK2 MYOC NRP1 NRXN1 PIK3CD PIK3R2 PPP1CB SVIL SYNPO TGM2
Column: 41419_2025_8327_MOESM1_ESM.pdf-274-APP

Genes (24): ANGPT1 ATP2A2 CHRNB2 COL2A1 CYP1B1 DNM1 DOCK1 FGFR1 FGFR2 GRP IL1A KCNJ11 LAMB1 LIMS2 NOS2 NOTCH1 NUP133 PALLD PDCD10 RASA1 SBF2 STAT3 TNS3 TRIM15
Column: 41419_2025_8327_MOESM1_ESM.pdf-275-CD99

Genes (23): ADRM1 CTNND2 DPP4 DSC2 FGF2 FGR FLNB GNAO1 GRIN2B IL2RA IL4 LAMA1 LAMA2 LAMC1 NOS3 NPHP1 NUP205 PIP5K1A PKP2 PTPRF PTPRU SLC4A11 TNR
Column: 41419_2025_8327_MOESM1_ESM.pdf-276-TES

Genes (24): AGT ANXA1 COL1A1 COL8A2 DNM2 DYNC1H1 FER GAL GRHL2 KCNA1 KRT8 LAMB3 LAMC3 MACF1 MICAL1 NUP107 PCDH12 PPP2CA PRKD1 RAC3 RAPGEF1 THBS2 TUBA1A UTRN
Column: 41419_2025_8327_MOESM1_ESM.pdf-277-COL17A1

Genes (23): ADAM15 AKT2 ARF6 ATP1A2 BCAR3 CCL5 COL4A2 ESR1 GNA12 MMP1 MT-CYB MTMR2 NF1 PIK3CB PPP3CA PTK7 PTPRJ SIGLEC5 SPARC THBS4 TUBB2B VAV1 YWHAQ
Column: 41419_2025_8327_MOESM1_ESM.pdf-278-CASS4

Genes (23): ADAM17 BMX CAMK2B CR1 DDR1 DSC3 EDN1 IL5 KCNB1 KRIT1 KRT14 MGAT5 MKI67 MYLK PCNA PI4KA PMP22 PRKCD PTPN6 SH3KBP1 TIMP1 VAV2 XIAP
Column: 41419_2025_8327_MOESM1_ESM.pdf-279-AGRN

Genes (24): ACTC1 ADAM9 CBL CD34 CDK5 COL1A2 DDR2 F3 FGFR3 GP5 HIF1A INSR ITGA10 ITGAE KIT KLF8 MAP4K4 NFKB1 PAX6 PPP1R12A PTPRC SGPL1 THBD WASL
Column: 41419_2025_8327_MOESM1_ESM.pdf-280-VEGFC

Genes (24): AGTR1 APOE AVIL CLASP2 CORO2B DOCK8 EFNB2 F2R FLRT2 GCK HLA-DRB1 IRS1 JAG1 KCNMA1 KRT1 KRT5 LRP5 PHLDB2 RACK1 RELA RHOU TACSTD2 UBE3A XPC
Column: 41419_2025_8327_MOESM1_ESM.pdf-281-ASAP1

Genes (24): ADAM12 ADAM22 ARF1 CAPN1 CDCP1 CDH15 CTNNA2 CX3CR1 DCN EFNA5 FLT4 HSP90B1 HSPB1 JAK1 KANK2 LAMA4 LIMD1 MTDH PLEKHH2 PLG PTGS2 RAP1B SOD1 TIAM1
Column: 41419_2025_8327_MOESM1_ESM.pdf-282-GCH1

Genes (24): ACTR3 ANXA5 BMP4 CD63 CDH23 CFL1 CTNNA3 DAPK3 EPHB2 EPHB4 FHL2 FLOT2 FOCAD KITLG KRT6A LGALS1 MAGI2 MISP MYC NLGN1 REN SPG7 TLR3 TUFT1
Column: 41419_2025_8327_MOESM1_ESM.pdf-283-GJB2

Genes (24): AJUBA ANOS1 ATP1B2 CALCA CAV2 COL3A1 DIAPH1 DRD5 EMCN FBLN7 KRT7 NDUFB11 NRXN3 PGR PPARG PRICKLE1 PTPN1 PTPRM SGCE THBS3 TNFSF11 TNXB VAV3 WNT1
Column: 41419_2025_8327_MOESM1_ESM.pdf-284-PRKCE

Genes (23): ADAMTS13 BMP6 BMP7 CCN3 CD40 CLEC4M CNTN1 COMP EPHA3 EPM2A F2 GNB2 KNG1 LRP1 MDM2 MIF MMP3 NLGN3 PPP1CA SDC1 SDHA SORBS2 SUFU
Column: 41419_2025_8327_MOESM1_ESM.pdf-285-PTPN3

Genes (24): ARPC2 BCR CCNA2 CD81 DOCK7 DSC1 EFNA1 ETS1 FBN1 FHL1 GABRB3 MAG MAPK8IP3 MPZL1 PAK2 PDGFA RHOB RND3 SIGLEC7 SLC9A1 SOS1 STAT1 VCAN WNT5A
Column: 41419_2025_8327_MOESM1_ESM.pdf-286-PRKCB

Genes (24): ARHGAP10 ARHGAP5 CCR5 CELSR2 CSTA CYTH1 DCC DSG4 FUT7 FYB1 GP1BB IGFBP7 IL1RAPL2 KRT19 MAPK7 MYLK2 NINJ1 PFN1 PNKD PSTPIP1 RPS6KB1 SBF1 SLC6A1 STARD8
Column: 41419_2025_8327_MOESM1_ESM.pdf-287-MIR21

Genes (24): ARHGEF28 CD40LG CDH17 CDKN2A CLMP CTSL DAAM2 EFNB1 FOS GNA13 GNAI1 IKBKB IRF6 KRT17 MBP NEO1 NEXN PDGFRA PKP1 PPP1CC PSEN1 PTCH1 RAB21 SLK
Column: 41419_2025_8327_MOESM1_ESM.pdf-288-PRNP

Genes (23): AFAP1 ANGPT2 AQP4 ARPC3 CDH12 CDKN1C CELSR3 CSF2 DAB2 DCX FLRT3 FSCN1 GRIA3 GSN LAYN LMNA MTHFR NRG1 RPSA SDHB SRCIN1 TBK1 TERT
Column: 41419_2025_8327_MOESM1_ESM.pdf-289-FGF13

Genes (23): ACTN2 ARHGEF2 ARPC5 BDNF CCM2 ELN EPHB6 GLI3 HRG IL3 MAP2K2 MSLN NCK2 PACS2 PLAT RAB10 SEMA3A ST3GAL3 STK11 TUBB WWOX YES1 ZAP70
Column: 41419_2025_8327_MOESM1_ESM.pdf-290-HSPA8

Genes (24): ARHGEF11 FAP FMN1 HNF4A HSPA5 IFNB1 IL18 LIMA1 MARCKS MMP13 MT-ND1 MYLK3 MYO9A NCKAP1 NOC3L NOX4 PAFAH1B1 PDPN PRUNE1 RAPGEF2 RSU1 SEPTIN9 TP63 YAP1
Column: 41419_2025_8327_MOESM1_ESM.pdf-291-ANXA2

Genes (24): ARPC1B CAT CD28 CD79A CSPG4 DLG4 EDNRB ESR2 FGB G6PC3 GJB1 KRT2 LIMCH1 NEXMIF NGF NRXN2 OCLN PAK3 PLXNB1 PPP6R2 PVALB SCRIB SYNGAP1 TLR2
Column: 41419_2025_8327_MOESM1_ESM.pdf-292-SIK1

Genes (24): ALPP ARAP2 ARHGAP31 CASP8 CSNK2A1 FAS HNRNPU IFI27 KCTD7 LPAR3 MT-ND5 NEBL NLGN2 OLR1 PLXNC1 PON1 PPIA PTPRS PTPRT S1PR1 SLC9A5 TNFRSF11A TUBB3 YWHAG
Column: 41419_2025_8327_MOESM1_ESM.pdf-293-WASF1

Genes (24): ADIPOQ ANGPTL4 CAMK2G CHGA CLDN7 DKK1 DNMT1 FES GAB1 HMOX1 HSPA1A KRT6B MPO NLGN4X NT5E PDCD6IP PKP3 PRKN S100B SAMD12 SH3TC2 SYP VSX1 YWHAZ
Column: 41419_2025_8327_MOESM1_ESM.pdf-294-CLDN3

Genes (23): ACTR2 ARPC5L BAD CD99L2 CORO1C CXCR3 ELK1 FLOT1 GAST GDNF GNAQ HID1 IL13 IQSEC1 LRP6 MAPT PDLIM1 PDLIM5 SHH SNCA SPN TUBB4A YWHAE
Column: 41419_2025_8327_MOESM1_ESM.pdf-295-BIRC3

Genes (23): ABO AGER BLZF1 CCR7 CD82 CDH9 COL6A3 DES EGR2 GNE HLA-DQB1 INPPL1 NOD2 NOS1 PLXNB3 PRKCG PTPN14 PTPN21 SLC12A2 SQSTM1 SRF STRADA TRAF3
Column: 41419_2025_8327_MOESM1_ESM.pdf-296-KCNA2

Genes (24): ADD1 ALG13 ALOX5 ANXA6 BMP2 C3 COL4A6 DCHS1 ELANE FGA HNRNPK MAP2K4 NRAS OVOL2 PF4 POMC PRKG1 PTPRB RALA RHOC RHOJ SLC1A2 SP1 VEGFD
Column: 41419_2025_8327_MOESM1_ESM.pdf-297-MYL9

Genes (23): ACTN3 B2M BCL2L1 CLN5 CSF3R CSTB DUSP22 GAD1 GPSM2 IL1RN MDH2 MT-CO1 MYH10 MYL2 OLFM4 PCDH10 PNKP PRL RPL7A SKAP1 SST TESK1 TGFA
Column: 41419_2025_8327_MOESM1_ESM.pdf-298-MEG8

Genes (24): AFG2B ATP1B1 CAPN5 CD46 CHAD CREB1 EFHC1 EPHA1 IGF2R KANSL1 LSAMP MT-ND4 NTN1 P4HB PIAS1 PTPA RBFOX3 SAFB SIGLEC1 SLC3A2 SPTBN1 SPTLC1 TIMP2 TNFRSF1A
Column: 41419_2025_8327_MOESM1_ESM.pdf-299-CD14

Genes (20): ADA ARHGEF9 BGLAP CASP9 CCL4 CDH6 CDK4 CXCL1 DRD2 FBLN1 FGFR4 HPSE MARCHF6 PGF PMM2 PPP2R1A PTPRD SERPINC1 TAC1 TGFB2
Column: 41419_2025_8327_MOESM1_ESM.pdf-300-CHUK

Genes (23): AP2M1 ASAH1 BIRC2 CD55 CLASP1 COL5A1 CYCS DMD FGD1 FLII LASP1 LIMK1 LOX MAGI1 MAPK9 MT-CO2 MTHFS NPM1 PABPC1 PLA2G6 ST8SIA2 TJP2 TOLLIP
Column: 41419_2025_8327_MOESM1_ESM.pdf-301-NFKBIA

Genes (23): ACTG2 AXL CCL11 CD96 CDSN CORO1B EFS EPHB3 HMGB1 IFNA1 KMT2B MDK NOTCH3 NR3C1 PLCG2 PPP2R5D PRKACA SMAD3 TH TIMP3 VEGFB WNT3A YWHAB
Column: 41419_2025_8327_MOESM1_ESM.pdf-302-PTK6

Genes (23): ADAM8 AR CALB2 CHD2 CLDN2 CLDN5 CNN2 CUBN DNM1L EPHB1 FOXP2 FUT3 GLB1 IRS2 IVL LRFN1 MAP1B NPHP4 PLK1 RAPGEF3 RHBDF2 RTN4 UNC93B1
Column: 41419_2025_8327_MOESM1_ESM.pdf-303-SCARF2

Genes (21): CCL21 CCL3 CHRM1 CXCL10 DAB1 EGFL7 EPHA8 GNRH1 IGF2 KDM6A KISS1 MYD88 NOS1AP POPDC1 PTPRK RIPK4 S100A9 SDHD SNAI2 TTR UFSP2
Column: 41419_2025_8327_MOESM1_ESM.pdf-304-NPC1

Genes (24): CDC25C CLTC CSRP1 DUSP19 ELP4 ENO2 ENTPD5 EPO ERBB3 F2RL1 FUT4 GRIK2 KCNT2 MAPRE1 NEU1 NLRP3 PSAP RAVER1 RB1 RHOG SCN2B SMARCE1 TNK2 TUBA1B
Column: 41419_2025_8327_MOESM1_ESM.pdf-305-TNFRSF11B

Genes (23): ADRB2 BTK CCND3 CLEC12A CYFIP1 EDIL3 EPHA4 KRT9 LAMP2 MEGF10 NDUFS4 NDUFS7 OSBPL3 PCDH8 PCDHGC3 PIK3R3 PPIB PPP2CB PRKCZ PROCR SLC6A3 STIM1 SURF1
Column: 41419_2025_8327_MOESM1_ESM.pdf-306-PIK3C2A

Genes (23): ALG2 ASAP2 ATP7A AURKA CD59 CDK1 CLU CNN3 DIXDC1 FLRT1 ITGBL1 LGALS8 NKX2-1 NME1 PDHA1 PKHD1 PRKAR2A ROBO1 S100A8 SOX10 SPON1 SUMO1 ZMPSTE24
Column: 41419_2025_8327_MOESM1_ESM.pdf-307-IL32

Genes (8): APOA1 COL10A1 GAS6 HSP90AB1 PCDHGC4 PKP4 PRKRA RTCB
Column: 41419_2025_8327_MOESM1_ESM.pdf-308-PPFIA3

Paper: PMC12847741 (part 2 of 2)
